Gene lists read by software from the paper's tables and supplementary files (Rummagene). Names were converted to human gene symbols, whatever the organism studied; row order is not kept.

Genes (9): CA12 HMCES POMGNT2 RNF208 SIRT3 SLC44A3 STPG1 TCTN1 ULBP1
Column: fonc-10-567512.nxml--Gene_symbol
Caption: Table 1, while, 283 genes were identified significant in the Cox regression analysis (Supplementary **Table 2**)  Genes in the prognostic gene signaturesSTPG1HMCESANXA2P2CA12RNF208SLC44A3TCTN1POMGNT2ULBP1SIRT3

Paper: PMC7661968
